Paper: PMC9009985
Source: Rummagene, which extracts columns of genes from supplementary tables. Genes are given as human symbols even where the study used another organism, and not in the table's order.

Column: 43032_2022_921_MOESM2_ESM.docx-0-Primer_probe_name
Caption: followed by qPCR using gene-specific TaqMan gene expression assays for FKBP5, PCNA, KI67, CCND1, BCL**2**  (DOCX 26 kb)
Genes (17): BAX, MMP1, BCL2, CCND1, GAPDH, TIMP3, COL10A1, LAMC1, COL4A5, TIMP1, FKBP5, MKI67, COL1A1, PCNA, COL7A1, FN1, BAD
